Paper: PMC2772177
Gene lists read by software from the paper's tables and supplementary files (Rummagene). Names were converted to human gene symbols, whatever the organism studied; row order is not kept.

Column: v1.xml-Table_I-Gene
Genes (7): AP3B1 ITGB2 LYST RAB27A STX11 UNC13D WAS
